Paper: PMC11276691
Source: Rummagene, which extracts columns of genes from supplementary tables. Genes are given as human symbols even where the study used another organism, and not in the table's order.

Column: ijms-25-07867.nxml-Table_1-Molecule
Genes (8): FOXM1, MDM4, MMP28, NOX4, PRKDC, RPIA, TCF21, TNC
